Gene lists read by software from the paper's tables and supplementary files (Rummagene). Names were converted to human gene symbols, whatever the organism studied; row order is not kept.

Genes (2427): AADAC, AADAT, ABCA12, ABCC1, ABCC3, ABCC4, ABCD2, ABCD3, ABHD2, ABI3, ABL2, ABLIM3, ABTB2, ACAA2, ACAN, ACAP1, ACBD3, ACER2, ACER3, ACLY, ACO1, ACOT1, ACOT11, ACOT2, ACP5, ACSL3, ACSL5, ACTA2, ACTC1, ACTG2, ACTN1, ACTR2, ACVR1, ADA2, ADAM12, ADAM17, ADAM9, ADAMDEC1, ADAMTS1, ADAMTS12, ADAMTS14, ADAMTS5, ADAMTS7, ADAMTS9, ADAP1, ADAP2, ADCY6, ADGRA2, ADGRA3, ADGRE1, ADGRF5, ADGRG1, ADGRG5, ADORA3, ADRA1B, AEBP1, AFAP1, AFAP1L1, AFDN, AFF4, AGAP1, AGAP2, AGO2, AGPAT4, AIDA, AIF1, AIG1, AIM2, AIRIM, AK7, AKAP1, AKAP12, AKAP13, AKAP5, AKIRIN1, AKNA, AKT1, ALCAM, ALDH16A1, ALDH1B1, ALDH1L2, ALG1, ALG8, ALOX5, ALOX5AP, ALPL, AMIGO2, AMN, AMN1, ANGEL1, ANGPT2, ANGPTL2, ANKRD40, ANKRD44, ANKRD50, ANKRD52, ANKS4B, ANKS6, ANO10, ANO6, ANO7, ANO8, ANPEP, ANTXR1, ANTXR2, ANXA2R, ANXA4, ANXA8, ANXA8L1, AOAH, AOC1, AOC3, AP1S3, AP2B1, APAF1, APBB1IP, APBB2, APCDD1L, APLN, APLP2, APOBEC3A, APOBEC3F, APOBEC3G, APOBEC3H, APOBR, APOC1, APOE, APOL1, APOL2, APOL3, APOL4, APOL6, APP, APPL2, AQP11, AQP6, AQP7, ARAP3, ARCN1, AREG, AREL1, ARF4, ARFGEF1, ARFGEF2, ARFGEF3, ARHGAP12, ARHGAP15, ARHGAP25, ARHGAP29, ARHGAP30, ARHGAP32, ARHGAP4, ARHGAP42, ARHGAP45, ARHGAP5, ARHGAP9, ARHGDIA, ARHGDIB, ARHGEF12, ARHGEF17, ARHGEF2, ARHGEF38, ARHGEF40, ARHGEF6, ARHGEF7, ARID5A, ARL11, ARL15, ARL4A, ARL5B, ARMC9, ARSF, ARSJ, ARVCF, ARX, ASAP1, ASAP2, ASB1, ASH1L, ASL, ASPH, ATF5, ATG2B, ATG9A, ATL1, ATL2, ATP11A, ATP11B, ATP13A3, ATP1A1, ATP2B1, ATP2C2, ATP7B, ATP8B1, ATP9A, ATXN1, AVL9, B2M, B3GNT2, B3GNT3, B3GNT5, B3GNT9, B4GALT5, BAG2, BAG5, BAHCC1, BAIAP2L2, BAIAP3, BATF, BATF2, BATF3, BAZ2A, BCKDHB, BCL2L14, BCL2L2, BCL9, BCL9L, BECN1, BEST4, BICD1, BIK, BIN2, BLACAT1, BLNK, BMERB1, BMP4, BMP8A, BMP8B, BORA, BPHL, BRD3, BRD3OS, BRI3BP, BRWD3, BST2, BTBD19, BTBD3, BTBD7, BTK, BTLA, BTN2A2, BTN3A1, BTN3A2, BTN3A3, C11orf21, C16orf54, C16orf89, C19orf38, C1QA, C1QB, C1QC, C1R, C1S, C1orf115, C1orf162, C1orf198, C1orf54, C2, C22orf31, C2orf72, C3AR1, C3orf52, C6orf141, C6orf15, C8G, CA12, CABLES1, CACFD1, CACNA1H, CAD, CALB2, CALD1, CALHM6, CALM1, CALU, CAMK2N1, CAMKMT, CAMSAP2, CAMSAP3, CANT1, CAP1, CAP2, CAPN5, CAPN8, CAPN9, CAPRIN2, CARD10, CARD16, CARD18, CARM1, CARMIL1, CARMIL2, CASD1, CASKIN2, CASP1, CASP10, CAT, CAVIN3, CBARP, CBL, CBR3, CCDC112, CCDC163, CCDC47, CCDC69, CCDC8, CCDC82, CCDC85C, CCDC86, CCDC88B, CCDC9B, CCL13, CCL19, CCL20, CCL3, CCL3L3, CCL4, CCL4L2, CCL5, CCL8, CCN2, CCN3, CCNA1, CCNK, CCNYL1, CCR1, CCR2, CCR5, CCR7, CCRL2, CD101, CD14, CD163, CD180, CD19, CD1B, CD2, CD200R1, CD209, CD226, CD24, CD244, CD247, CD248, CD27, CD274, CD276, CD28, CD2AP, CD300A, CD300C, CD300LF, CD33, CD37, CD38, CD3D, CD3E, CD3G, CD4, CD40, CD40LG, CD48, CD5, CD52, CD53, CD55, CD6, CD69, CD7, CD72, CD74, CD79A, CD79B, CD80, CD84, CD86, CD8A, CD8B, CD96, CDC14B, CDC42BPA, CDC42BPB, CDC50B, CDH11, CDH13, CDH16, CDH17, CDH2, CDH5, CDHR2, CDHR5, CDK14, CDR2, CDR2L, CDX2, CEACAM21, CEACAM4, CEBPZ, CELF2, CELSR1, CEMIP, CEMIP2, CEP170B, CEP295, CERCAM, CERK, CERS2, CERS6, CFAP157, CFAP20DC, CFAP300, CFL2, CFTR, CGN, CHAC2, CHAMP1, CHD7, CHERP, CHGA, CHI3L2, CHIT1, CHKA, CHODL, CHORDC1, CHPF, CHRM3, CHST15, CHST6, CHSY3, CIB2, CIITA, CILP2, CIMAP1B, CIMIP2C, CIPC, CISH, CKAP4, CKAP5, CKB, CLCF1, CLCN2, CLCN5, CLDN12, CLDN2, CLEC10A, CLEC12A, CLEC2B, CLEC2D, CLEC4E, CLEC7A, CLEC9A, CLIC2, CLINT1, CLIP2, CLMN, CLNK, CLRN3, CLSTN2, CLTC, CLTCL1, CMAS, CMBL, CMKLR1, CMPK2, CMTM4, CMTM6, CMTM8, CNIH1, CNN1, CNST, CNTN1, CNTNAP1, COG1, COG3, COG5, COG6, COL10A1, COL11A1, COL12A1, COL13A1, COL15A1, COL18A1, COL1A1, COL1A2, COL3A1, COL4A1, COL4A2, COL5A1, COL5A2, COL5A3, COL6A2, COL6A3, COL8A1, COMMD10, COPA, COPB1, CORO1A, CORO1C, CPD, CPEB2, CPEB4, CPT1A, CPVL, CPXM2, CRACR2A, CREB3L1, CREB5, CREG2, CRIM1, CRIP2, CRTAC1, CRTAM, CRY1, CRYZ, CSAG3, CSF1, CSF1R, CSF2, CSF2RA, CSF2RB, CSNK1A1, CSPG4, CSRP1, CST7, CTHRC1, CTLA4, CTNNAL1, CTNNB1, CTSD, CTSS, CTSV, CTSW, CTTN, CTTNBP2, CTTNBP2NL, CX3CL1, CXCL10, CXCL11, CXCL13, CXCL2, CXCL3, CXCL5, CXCL8, CXCL9, CXCR3, CXCR4, CXCR6, CYB561D1, CYB5R2, CYBB, CYGB, CYP26B1, CYP2B6, CYP39A1, CYP51A1, CYS1, CYSTM1, CYTH3, CYTH4, CYTIP, DAAM1, DAAM2, DACH1, DACT1, DACT3, DAG1, DBH, DBNDD2, DBP, DCAF12L1, DCBLD1, DCBLD2, DCHS1, DCLK2, DCTN1, DCUN1D3, DDAH1, DDC, DDR2, DDX60, DDX60L, DEF6, DENND11, DENND2A, DGKD, DGKH, DHCR7, DHRS7, DHX58, DICER1, DIP2B, DISP2, DIXDC1, DKK3, DLAT, DLGAP4, DLL4, DLST, DNAAF9, DNAH2, DNAJA4, DNAJC10, DNAJC11, DNAJC14, DNAJC22, DNAJC3, DNAJC5B, DNAL1, DNMBP, DNMT3B, DOCK1, DOCK10, DOCK2, DOCK6, DOCK8, DOCK9, DOK2, DOK3, DOK4, DOP1A, DPAGT1, DPEP2, DPP4, DPYD, DPYSL3, DRD2, DSG2, DTD2, DTX3L, DTX4, DUSP2, DUSP3, DUSP6, DYNC1H1, DYNC1I1, DYNC1I2, DYNC1LI2, DYNC2H1, DYNLT2B, DYNLT4, DZIP1L, EBI3, ECT2, EDARADD, EDEM3, EDIL3, EDNRA, EEPD1, EFEMP2, EFHC1, EFNB2, EFNB3, EGLN1, EHBP1, EIF2B2, EIF3A, EIF3L, EIF4G2, ELFN2, ELMO1, ELOVL1, EML1, ENAH, ENC1, ENDOD1, ENKUR, ENPEP, ENPP1, ENPP5, ENTPD2, ENTPD3, ENTPD5, ENTPD6, ENTPD7, ENTPD8, EOMES, EP300, EPB41L4B, EPCAM, EPDR1, EPHA3, EPHB4, EPN2, EPOR, EPS8, EPS8L3, EPSTI1, ERAP2, EREG, ERFE, ERG, ERGIC1, ERGIC2, ERLIN2, ERO1A, ERRFI1, ERV3-1, ESAM, ESF1, ESM1, ETNK1, ETV4, ETV7, EVA1A, EVA1C, EVI2A, EVI2B, EVI5, EVL, EXD2, EXOC3L1, EXOC3L4, EXOC5, EXOC7, EXOSC5, EXTL2, EXTL3, F2RL1, F3, FADS1, FAM110B, FAM131A, FAM161A, FAM163B, FAM167A, FAM168A, FAM168B, FAM171A2, FAM171B, FAM219B, FAM222B, FAM3C, FAM3D, FAM76B, FAM78A, FAP, FAR2, FARP1, FARP2, FASLG, FAT1, FBLIM1, FBXL18, FBXL2, FBXL7, FBXO11, FBXO41, FBXO6, FCER1G, FCGR1A, FCGR2A, FCGR2B, FCGR2C, FCGR3A, FCMR, FCRL3, FCRL6, FCRLA, FERMT2, FERMT3, FES, FEZ1, FFAR4, FGD2, FGD3, FGD4, FGF9, FGFR1, FGFR4, FGFRL1, FGL2, FGR, FHL1, FILIP1L, FITM2, FJX1, FKBP10, FKBP14, FKBP7, FKBP9, FLNB, FLNC, FLRT2, FLRT3, FLT1, FLT3, FLVCR2, FMN1, FMNL1, FMOD, FN1, FNBP1L, FNDC1, FNDC3A, FNDC3B, FNIP2, FOLR2, FOXA2, FOXA3, FOXC2, FOXJ3, FOXL1, FOXP3, FOXP4, FPR3, FREM2, FRK, FRMD4B, FRMD5, FRY, FSCN2, FSD1L, FSTL1, FTH1, FTL, FUT4, FUT7, FUT8, FYB1, FYN, FZD5, FZD7, FZD8, G0S2, G2E3, GAB3, GADD45G, GAL3ST1, GAL3ST4, GALNT10, GALNT12, GALNT3, GALNT6, GALNT7, GAPDH, GATA6, GBP1, GBP2, GBP3, GBP4, GBP5, GCC2, GCH1, GCNT1, GCNT3, GDA, GDE1, GDF11, GDF15, GDPD5, GFI1, GFPT1, GGTA1, GIMAP1, GIMAP2, GIMAP4, GIMAP6, GIMAP7, GIMAP8, GINS4, GJB1, GJD3, GK5, GLDC, GLI2, GLIPR2, GLIS3, GLRB, GLS, GLT8D2, GLYCTK, GM2A, GMFB, GMFG, GNA12, GNA14, GNB4, GNE, GNG12, GNG2, GNG8, GNGT2, GNLY, GNPNAT1, GOLGA4, GOLGA5, GOLGA7, GOLGA7B, GOLIM4, GOLM2, GOPC, GPAT3, GPATCH2L, GPC3, GPC6, GPM6B, GPR143, GPR171, GPR173, GPR174, GPR176, GPR18, GPR180, GPR183, GPR25, GPR3, GPR34, GPR4, GPR65, GPR84, GPRC5A, GPRC5D, GPRIN1, GPRIN3, GPSM1, GPSM3, GPX7, GRAMD2B, GRAP2, GRB10, GRB14, GREM1, GRK5, GSDMB, GSDMD, GSPT1, GTF2I, GUCY1A1, GULP1, GXYLT2, GYPC, GZMA, GZMB, GZMH, GZMK, GZMM, H1-2, H6PD, HABP2, HAMP, HAPLN3, HAVCR2, HBQ1, HCK, HCLS1, HCN3, HCST, HDLBP, HEATR1, HEATR5A, HECTD1, HEPH, HERC5, HERC6, HEXD, HEYL, HFE, HGD, HGS, HHAT, HHLA2, HIC2, HIF1A, HILPDA, HIP1R, HIPK1, HIPK2, HIPK3, HIVEP2, HK2, HK3, HKDC1, HLA-A, HLA-B, HLA-C, HLA-DMA, HLA-DMB, HLA-DOA, HLA-DOB, HLA-DPA1, HLA-DPB1, HLA-DQA1, HLA-DQA2, HLA-DQB1, HLA-DQB2, HLA-DRA, HLA-DRB1, HLA-DRB5, HLA-E, HLA-F, HLA-G, HLTF, HMGA2, HMGB2, HMGCR, HMGCS1, HMGXB3, HNF1A, HNF4A, HOMER1, HOMER2, HOOK1, HOOK3, HOXC12, HRCT1, HRH1, HSD17B12, HSD17B14, HSD3B7, HSP90AA1, HSPA12A, HSPG2, HSPH1, HTRA1, HTRA4, HVCN1, HYAL3, HYOU1, ICAM3, ICOS, IDH3A, IDO1, IER3, IFFO1, IFI16, IFI27, IFI35, IFI44, IFI44L, IFI6, IFIH1, IFIT2, IFIT3, IFIT5, IFITM1, IFNG, IFNLR1, IFT140, IFT81, IGF2BP2, IGF2R, IGFLR1, IGL, IGLL5, IGSF6, IKZF1, IKZF3, IL10RA, IL12RB1, IL15, IL15RA, IL16, IL18BP, IL18RAP, IL1A, IL1B, IL1R1, IL20RB, IL21R, IL24, IL27, IL2RA, IL2RB, IL2RG, IL32, IL4I1, IL9R, IMPDH1, INAFM2, INAVA, INCA1, INCENP, INF2, INHBA, INPP1, INPP5A, INPP5D, INPPL1, INSIG2, INSL6, IPCEF1, IPO5, IPO7, IQCE, IQGAP3, IRAG1, IRAG2, IRF1, IRF4, IRF7, IRF8, IRS1, ISG15, ISG20, ISM1, ITCH, ITGA11, ITGA5, ITGA7, ITGAE, ITGAL, ITGAM, ITGAV, ITGAX, ITGB1, ITGB2, ITGB3, ITGB5, ITGB7, ITGB8, ITK, ITM2A, ITPR3, ITPRID2, ITPRIPL2, ITSN1, IYD, JAK2, JAK3, JAM3, JAML, JCAD, JCHAIN, JKAMP, JMJD1C, JMJD7-PLA2G4B, JMJD8, JPH1, JPH2, JRKL, KALRN, KANSL1L, KAT5, KCNA3, KCNAB2, KCNE4, KCNH3, KCNJ10, KCNJ12, KCNJ15, KDELR3, KDM1B, KDM3A, KDM5B, KDM6B, KDM7A, KHDRBS3, KHNYN, KIAA1549, KIAA1549L, KIDINS220, KIF13B, KIF14, KIF16B, KIF21A, KIF26B, KIF3A, KIF3B, KIF5B, KIFC2, KIR2DL3, KIR2DL4, KIR2DS4, KIR3DL2, KIRREL1, KLC2, KLF11, KLF13, KLF7, KLHDC2, KLHDC7B, KLHDC8A, KLHL11, KLHL13, KLHL23, KLHL27, KLHL28, KLHL30, KLHL36, KLHL42, KLHL6, KLK4, KLRB1, KLRC1, KLRC2, KLRD1, KMT2C, KMT2D, KRAS, KRT23, KRT5, KRT86, KRTAP2-3, KTN1, L2HGDH, LAG3, LAIR1, LAIR2, LAMA3, LAMA4, LAMB1, LAMC1, LAMC2, LAMC3, LAMP3, LAP3, LAPTM5, LARP6, LAT2, LATS1, LATS2, LAX1, LBR, LCK, LCLAT1, LCP1, LCP2, LDHA, LDLR, LDLRAD3, LEFTY1, LEPROT, LGALS2, LGALS3, LGALS9, LGALSL, LGR4, LGR5, LGR6, LHFPL6, LHFPL7, LIF, LILRA4, LILRA6, LILRB1, LILRB2, LILRB3, LILRB4, LILRB5, LIMD2, LIMS1, LIPG, LMBR1, LMCD1, LMO7, LMTK2, LNPK, LOC102723407, LONP2, LOXL2, LPAR1, LPAR6, LPCAT2, LPIN3, LPP, LPXN, LRATD2, LRCH1, LRIF1, LRIG3, LRP10, LRP11, LRP12, LRP4, LRP5, LRP6, LRRC10B, LRRC19, LRRC20, LRRC25, LRRC31, LRRC32, LRRC40, LRRC41, LRRC59, LRRC75B, LRRFIP1, LRRN3, LSP1, LSS, LST1, LTA, LTB, LTBP2, LTC4S, LTN1, LURAP1L, LUZP1, LY6E, LY86, LY9, LY96, LYPD5, LYSMD2, LYSMD3, LYVE1, LYZ, M6PR, MACF1, MAFB, MAFG, MAFK, MAGEF1, MALL, MAMDC2, MAML2, MAN2C1, MAP1A, MAP1B, MAP3K20, MAP3K21, MAP3K4, MAP3K9, MAP4K1, MAP4K3, MAP4K4, MAP4K5, MAP7, MAP9, MAPK1, MAPK12, MAPK8IP1, MARCHF1, MARS2, MAST2, MAT2A, MATCAP1, MATCAP2, MATK, MATN3, MBOAT2, MCFD2, MCM3AP, MCOLN2, MCU, MCUB, MEDAG, METTL3, MFAP3, MFAP5, MFGE8, MFNG, MFSD2A, MGAT4B, MGAT5, MGLL, MIB1, MICAL2, MICAL3, MICB, MIDEAS, MILR1, MINDY2, MKLN1, MLEC, MLXIP, MLXIPL, MMD, MMEL1, MMP1, MMP10, MMP15, MMP2, MMP25, MMP3, MNDA, MNMIP1, MNX1, MOAP1, MOCS1, MOSMO, MOV10, MPEG1, MPP1, MPRIP, MPV17L, MPZL3, MS4A1, MS4A4A, MS4A6A, MS4A7, MSH5, MSR1, MSRB1, MSRB3, MSX2, MT-ATP8, MT-ND1, MT-ND4, MT-ND4L, MT-ND5, MTA1, MTCL2, MTMR11, MTMR2, MTURN, MUC2, MX1, MX2, MXRA7, MXRA8, MYH10, MYH11, MYH9, MYLK, MYO10, MYO18A, MYO1A, MYO1B, MYO1C, MYO1D, MYO1F, MYO1G, MYO5B, MYO6, MYO7A, MYO7B, MYOM3, MYORG, MYSM1, MZB1, N4BP2L1, NAA30, NAA40, NAB1, NACC2, NARS2, NAV1, NAV2, NBPF15, NBPF3, NCDN, NCF1, NCF4, NCKAP1, NCKAP1L, NCMAP, NCOR2, NCR1, NCR3, NCR3LG1, NDC1, NDE1, NDNF, NECTIN3, NEK4, NEK6, NEMF, NET1, NEU1, NEXN, NFAM1, NFAT5, NGEF, NGF, NGRN, NHSL1, NID1, NID2, NINJ1, NIPSNAP1, NKAIN4, NKG7, NLN, NLRC3, NLRC5, NLRP7, NME5, NME7, NMI, NOG, NOL4L, NOMO2, NOP9, NPAS2, NPBWR1, NPDC1, NPL, NPR2, NPY, NR1H3, NR2C2, NR4A1, NRIP1, NRN1, NRROS, NSD1, NSMF, NT5C2, NT5DC2, NT5DC3, NT5E, NTM, NUB1, NUGGC, NUMB, NUP58, NUPR1, OAS2, OASL, OBSCN, OCIAD2, OCLN, ODC1, OGFR, OMP, ONECUT3, OPHN1, OR2I1, OSBP, OSBPL10, OSBPL5, OSBPL9, OSCAR, OTUB2, OTUD3, OXTR, P2RX5, P2RY10, P2RY12, P2RY13, P2RY8, P3H1, P3H3, P3H4, P4HA1, P4HA2, P4HA3, PABPN1, PACS2, PACSIN2, PALM2AKAP2, PAM, PAN2, PANK3, PAPSS2, PAQR4, PAQR5, PARD3B, PARD6B, PARP10, PARP12, PARP14, PARP15, PARP3, PARP9, PARVA, PARVG, PATJ, PATL2, PAX8, PCBP1, PCDH1, PCDHGC3, PCED1B, PCGF2, PCK1, PCNX4, PCSK5, PCTP, PCYOX1, PDCD1, PDCD1LG2, PDE2A, PDE6G, PDE8A, PDGFA, PDGFB, PDGFC, PDGFD, PDGFRB, PDIA4, PDIA5, PDIA6, PDK4, PDLIM7, PDXDC1, PDZD8, PDZRN3, PEAK1, PEAR1, PEG10, PELI1, PF4, PFAS, PFKFB2, PFKP, PGAP6, PGK1, PGM1, PGM2L1, PGM3, PHACTR2, PHC1, PHETA2, PHF11, PHF3, PHGR1, PHLDA1, PHLDB1, PHYH, PI15, PIAS3, PID1, PIGF, PIGO, PIK3AP1, PIK3C2A, PIK3CD, PIK3CG, PIK3IP1, PIK3R5, PIK3R6, PILRA, PIM2, PINK1, PIP5K1A, PITX1, PJA2, PKD1, PKP2, PLA2G2D, PLA2G4C, PLA2G7, PLA2R1, PLAAT4, PLAC8, PLAGL2, PLCB2, PLCB4, PLD4, PLEK, PLEKHA5, PLEKHA8, PLEKHF1, PLEKHG1, PLEKHG3, PLEKHG6, PLEKHH2, PLEKHO1, PLEKHO2, PLOD1, PLPP4, PLPPR2, PLPPR4, PLS1, PLS3, PLXNC1, PMEPA1, PML, PMM2, PNLIPRP3, PNMA1, PNMA2, PNP, PNPLA3, PODXL, POFUT1, POFUT2, POGLUT3, POM121, POMT2, PON2, POSTN, POU2AF1, PPFIA1, PPFIA4, PPFIBP1, PPIL4, PPM1H, PPM1M, PPME1, PPP1R13B, PPP1R14A, PPP1R14C, PPP1R16B, PPP1R36, PPP1R3G, PPP4R4, PRAM1, PRELID2, PREPL, PREX1, PREX2, PRF1, PRICKLE2, PRKAA2, PRKAB2, PRKAR2A, PRKCA, PRKCB, PRKCQ, PRKDC, PRKG1, PRMT5, PROM1, PROSER3, PRR33, PRR36, PRRC2B, PRSS23, PRSS3, PRSS33, PRUNE2, PSD3, PSMB10, PSMB8, PSMB9, PSMC1, PSME1, PSME2, PSTPIP1, PTCRA, PTGR1, PTGS2, PTPN11, PTPN12, PTPN21, PTPN22, PTPN3, PTPN6, PTPN7, PTPRC, PTPRE, PTPRF, PTPRG, PTPRK, PTPRU, PTX3, PUM1, PXDN, PXN, PYCR1, PYGB, PYHIN1, QSOX1, QSOX2, RAB11FIP1, RAB11FIP3, RAB11FIP5, RAB1A, RAB1B, RAB23, RAB33A, RAB37, RAB3B, RAB3D, RAB6B, RABEP1, RAC2, RAET1L, RAI1, RALBP1, RAP1GAP, RAP1GAP2, RAPGEF3, RAPH1, RASA1, RASA2, RASAL2, RASAL3, RASD1, RASD2, RASGEF1A, RASGRP1, RASL11A, RASSF4, RASSF5, RASSF8, RASSF9, RAVER1, RCOR1, RCOR2, RCSD1, RDH11, RECK, RECQL, REEP3, RENBP, RETSAT, REV3L, RFC3, RFLNA, RFLNB, RGL4, RGP1, RGS1, RGS10, RGS18, RGS3, RHOBTB1, RHOH, RHOQ, RHOV, RHPN2, RIMBP2, RIMKLA, RIPOR2, RLF, RMND5A, RNASE10, RNASE2, RNASE6, RNF103, RNF11, RNF123, RNF166, RNF169, RNF183, RNF213, RNF24, RNF26, RNF40, RNMT, RO60, ROBO4, ROCK1, ROCK2, RP2, RPE, RPGR, RPL28, RPS19, RPS6KA2, RPS6KA3, RPS6KL1, RRAS2, RRBP1, RSAD2, RSF1, RSPH3, RTKN, RTL6, RTN4, RTN4RL2, RTP4, RUBCN, RUFY4, RUSC2, RUSF1, S100B, S1PR4, SALL1, SALL4, SAMD15, SAMD3, SAMD4A, SAMD5, SAMD9L, SAMHD1, SAMSN1, SARDH, SASH3, SAV1, SBF1, SBSPON, SC5D, SCARF2, SCG2, SCG5, SCIMP, SCMH1, SCML4, SCN4B, SCO2, SCUBE1, SDC2, SDS, SEC14L1, SEC23A, SEC24A, SEC24C, SECISBP2L, SECTM1, SEL1L, SELENOI, SELL, SELPLG, SEMA3A, SEMA3C, SEMA3E, SEMA4D, SEMA4F, SEMA4G, SEMA7A, SEPTIN1, SEPTIN11, SEPTIN6, SERAC1, SERINC1, SERINC2, SERINC3, SERINC5, SERPINA5, SERPINA6, SERPINB7, SERPINE2, SERPING1, SERPINH1, SESTD1, SETD3, SFMBT2, SFTPA2, SFXN3, SGCB, SGCD, SGCE, SGK2, SGMS2, SH2D1A, SH2D1B, SH2D2A, SH2D5, SH3BGRL2, SH3BP1, SH3BP4, SH3PXD2B, SH3RF1, SH3RF3, SHANK2, SHANK3, SHC1, SHF, SHFL, SHH, SHISA2, SHISA4, SHISAL1, SHROOM3, SHROOM4, SHTN1, SIAE, SIGLEC1, SIGLEC10, SIGLEC12, SIGLEC14, SIGLEC15, SIGLEC7, SIGLEC8, SIGLEC9, SIK2, SINHCAF, SIRPB1, SIRPG, SIT1, SKAP1, SKI, SKIC3, SLA, SLA2, SLAMF1, SLAMF6, SLAMF7, SLAMF8, SLC11A2, SLC12A2, SLC13A3, SLC15A3, SLC16A13, SLC16A5, SLC17A5, SLC19A2, SLC22A23, SLC25A13, SLC25A15, SLC25A24, SLC25A25, SLC25A27, SLC25A28, SLC26A6, SLC27A1, SLC29A1, SLC29A2, SLC29A4, SLC2A10, SLC2A12, SLC2A13, SLC2A5, SLC30A1, SLC30A2, SLC31A1, SLC35B2, SLC35C1, SLC35E4, SLC35F2, SLC35F3, SLC35F5, SLC35G1, SLC36A1, SLC36A4, SLC38A1, SLC38A2, SLC38A4, SLC39A10, SLC39A11, SLC39A13, SLC39A14, SLC39A4, SLC39A5, SLC41A2, SLC45A1, SLC45A3, SLC4A2, SLC4A3, SLC4A7, SLC5A1, SLC5A9, SLC67A1, SLC67A2, SLC6A20, SLC7A1, SLC7A7, SLC9A1, SLC9A2, SLC9D1, SLCO2B1, SLCO4A1, SLFN12L, SLIT3, SLITRK6, SMAD5, SMAD6, SMAP1, SMARCC2, SMG6, SMIM24, SMIM31, SMO, SMOX, SMTN, SMTNL1, SMURF2, SNAI3, SNAPC1, SNCB, SNPH, SNX20, SNX29, SNX9, SOCS1, SOCS4, SOCS5, SOCS6, SOCS7, SORBS1, SORL1, SOSTDC1, SOWAHD, SOX9, SP110, SP140, SPAG1, SPAG9, SPARC, SPATA25, SPATA6, SPATS2, SPI1, SPINK1, SPIRE1, SPN, SPNS2, SPOCK1, SPOCK2, SPON1, SPRED2, SPRED3, SPRY1, SPRY2, SPRY4, SPTBN1, SPTLC2, SRGAP1, SRGN, SRPX, SRPX2, ST6GALNAC5, ST8SIA4, STAB1, STAC3, STAP1, STARD13, STARD3NL, STAT1, STAT2, STAT4, STAT5A, STEAP1, STEAP2, STIL, STK24, STK38L, STMN2, STRN, STRN3, STX11, STX1A, STX2, STX3, STXBP1, STXBP5, SUCO, SUGCT, SULF1, SULT1C2, SUMF2, SUN1, SUSD1, SUSD3, SUSD5, SWAP70, SYNDIG1, SYNGAP1, SYNJ2, SYNJ2BP, SYT7, SYTL2, SYTL4, TAF1A, TAF2, TAF6, TAGAP, TAGLN, TANC1, TANC2, TAOK1, TAP1, TAP2, TAPBP, TAPBPL, TASL, TBC1D10C, TBC1D14, TBC1D16, TBC1D8, TBC1D8B, TBCCD1, TBX10, TBX15, TBX2, TBX21, TBXAS1, TCEAL7, TCF12, TCIRG1, TCL1A, TCP1, TCP11L1, TCP11L2, TDRP, TEAD1, TECPR2, TENT5B, TEP1, TES, TESMIN, TESPA1, TET3, TFEC, TFF2, TFF3, TFRC, TGFA, TGFB1I1, TGFB2, TGFBI, TGFBR2, TGOLN2, THBS1, THBS2, THBS4, THEMIS, THRA, THY1, TIFAB, TIGIT, TIMP2, TIMP4, TIPE2, TLE1, TLN2, TLR1, TLR10, TLR3, TLR7, TLR8, TM4SF4, TM7SF2, TM9SF2, TMC7, TMC8, TMED10, TMED2, TMEM140, TMEM156, TMEM158, TMEM164, TMEM181, TMEM184A, TMEM184B, TMEM213, TMEM229B, TMEM260, TMEM263, TMEM273, TMEM45B, TMEM47, TMEM53, TMEM59L, TMEM63A, TMEM64, TMEM87B, TMEM8B, TMEM91, TMEM97, TMIGD2, TMIGD3, TMT1B, TNC, TNFAIP1, TNFAIP6, TNFAIP8, TNFRSF10D, TNFRSF11B, TNFRSF12A, TNFRSF13B, TNFRSF14, TNFRSF17, TNFRSF18, TNFRSF1B, TNFRSF4, TNFRSF9, TNFSF10, TNFSF12, TNFSF13B, TNFSF14, TNFSF8, TNIK, TNIP3, TNNI1, TNRC18, TOM1L1, TOMM34, TOP1, TOX, TOX3, TP53BP1, TP53BP2, TPCN1, TPM1, TPM2, TPM4, TPP2, TPPP3, TPR, TRAF1, TRAF3IP3, TRAF7, TRAFD1, TRAK1, TRAM1, TRAM2, TRANK1, TRAPPC10, TRAPPC6B, TRAT1, TREM1, TREM2, TRIM21, TRIM22, TRIM25, TRIM3, TRIM32, TRIM36, TRIM66, TRIM69, TRIO, TRIP11, TRMT61B, TRNP1, TRPC1, TRPM2, TRPV2, TSC22D2, TSPAN1, TSPAN12, TSPAN13, TSPAN18, TSPAN3, TSPAN32, TSPAN6, TSPYL4, TSTD2, TTC24, TTC3, TTC39A, TTC7B, TTC8, TTPAL, TTYH3, TUBA1A, TUBB2A, TWSG1, TXNDC12, TYMP, TYROBP, UACA, UBA7, UBASH3A, UBE2E1, UBE2L6, UBE4A, UBR1, UBR4, UBR5, UBTD1, UBTD2, UGDH, UGGT2, UGT2B15, UGT2B7, UGT8, ULBP3, UNC119B, UNC13B, USF1, USP12, USP22, USP34, USP35, USP37, USP47, USP54, UTP20, UTS2, VAMP5, VAPB, VAV1, VCAN, VCL, VEGFA, VEGFC, VEZF1, VGLL4, VIL1, VPREB3, VPS37D, VPS51, VPS52, VPS9D1, VSIG1, VSIG4, VSIR, VWA2, WARS1, WAS, WASF2, WDFY4, WDR20, WDR27, WDR31, WDR35, WDR54, WDR6, WFDC1, WIPF1, WIPI1, WLS, WSB1, WWC1, WWC2, WWTR1, XCL1, XCL2, XCR1, XYLT1, YES1, YLPM1, YPEL3, ZAP70, ZBED4, ZBP1, ZBTB10, ZBTB32, ZBTB38, ZBTB41, ZC3H13, ZC3H14, ZC3H15, ZC3HAV1L, ZCCHC14, ZCCHC24, ZDHHC1, ZDHHC8, ZDHHC9, ZFAND3, ZFHX3, ZFP36L2, ZFP69B, ZFTA, ZFYVE21, ZHX3, ZMIZ1, ZMPSTE24, ZMYM2, ZMYND15, ZNF217, ZNF281, ZNF296, ZNF365, ZNF384, ZNF469, ZNF587, ZNF598, ZNF608, ZNF664, ZNF683, ZNF697, ZNF704, ZNF710, ZNF770, ZNF831, ZNF860, ZNRF3, ZRANB1, ZSWIM4, ZYG11B
Column: sj-xlsx-5-cix-10.1177_11769351251323239.xlsx-Sheet1-Unnamed_1

Paper: PMC11851768
